Source: Rummagene, which extracts columns of genes from supplementary tables. Genes are given as human symbols even where the study used another organism, and not in the table's order.

Genes (868): CSNK1G2, PTPRF, PLIN1, LRRC4B, NFRKB, DCLK3, CNTN3, CHFR, TNFRSF1A, GPR161, ZNF827, NUF2, XAGE5, ZNF462, ARHGAP12, CACNA1B, CARD8, ADGRA1, ZNF44, SEC14L1, DRD3, PARP12, CCDC17, KALRN, BRCA2, DNAJA4, NELFB, SNAI3, ZNF780A, SLC12A9, ALPK1, FYB2, COL7A1, ZBTB21, RIMBP2, SEZ6, COG4, SP100, C11orf58, WDR24, TNFRSF10B, PKMYT1, SLC22A31, SCD, ERICH1, FBLN2, MYO1E, TET1, KRT9, OR5I1, APCDD1, DOC2A, CRELD2, PCGF2, FOXJ1, PRDM1, AP2B1, MAN2A2, ARAP1, CHST13, ECHDC2, CRACDL, ADCY2, PFKM, NKAIN1, GRIP2, EYA1, BPIFB3, VPS37C, LRP1, VAV1, EEA1, CLIC2, POLR2A, IRAK1, FAM120B, SLFN11, VPS9D1, GPRC5A, ANK1, SNX4, LYAR, ATP12A, TSNAX, IQSEC2, HCN3, CDH11, TGS1, LCT, OR2L5, CTCF, HDGF, RBBP6, RFX3, SMG6, ZNF107, CPN2, MCAM, FAF1, CPS1, STYK1, SOX5, HSF4, KCNC4, KLHDC10, GPRC5C, ASPN, ABCA6, UBE3A, SVOP, FGFRL1, ZNF737, RBFOX2, KMT2D, AMZ2, NARF, HRNR, ACHE, NAT14, ZNF710, ZSCAN10, STAT2, EBF1, IGFN1, SMUG1, GRM8, KRABD2, ZC3H3, COL6A1, CHRD, PLSCR2, ACTC1, ATRIP, TRIM67, WDFY3, SMPD1, SLC26A6, PEG10, AHNAK2, APC2, ACTA2, CMTR2, KRAS, PLXNB3, FILIP1L, BEST3, RC3H1, SLC6A6, FTHL17, HNRNPUL1, DNAH10, CD33, OPHN1, TBC1D25, NRXN3, OSBPL8, HRH3, TRPV2, ORC1, PALM3, RASIP1, ITGA6, PARD6B, ERAP1, CEBPA, WDR13, TRIM50, EDEM1, SMOC2, IRGQ, C6orf132, HHIPL1, UBASH3A, ZNF423, CACNA1H, PKD1L2, TCF4, AARS2, SCUBE2, KRTAP10-5, ZNF304, ZBTB25, FSD1, POLDIP3, EEF2KMT, NOTCH1, PLCL1, CISD2, RIN2, ABO, FAM13C, LRRK1, REXO1, PIM1, CKAP4, SRCAP, RRM1, RET, SHANK1, RHPN2, SMAD4, BRINP1, NT5C1A, LRTM3, CAND1, SLC25A18, VWA5B2, MME, MBIP, RC3H2, NCKAP5L, ATG9A, NEFH, AQP7, MCU, CEP89, SATL1, ZNF830, RANBP3, DSPP, RHPN1, FEM1A, ZNF208, CPT1A, ZC3H12C, HNRNPM, CDH23, RNF213, NR1H2, IL11, GRAMD1A, ATAD5, UHRF1, SNX9, ZBTB5, ATP6AP1, DNAH1, BPIFA2, CDH12, SLC33A2, AFMID, PLOD1, PGR, SH3BP2, ZNF681, ARX, ACIN1, TPTE2, ETV4, GALNT6, KCNA6, MYT1L, DOCK3, EFNA3, KBTBD4, AARS1, TECPR1, SLC35F1, PNPT1, RALYL, TNS3, LYRM2, RAB11FIP5, ZNF543, FLRT2, HSF1, TNN, SF3B1, EHMT1, DISP1, SLITRK2, NBAS, CLIP3, NOA1, TMBIM1, ZBTB43, C5, CPSF2, WDR90, LIMS2, ENTPD6, HAP1, ITPR3, ZNF777, LPIN2, YY2, APC, PCSK5, TMC3, SLC35A2, GRTP1, BCOR, PWWP2B, PCARE, KAT2A, DNAAF1, ZNF23, RPL10A, UBQLN1, RTEL1, TAF9B, ZFHX2, TMED1, NUP98, RNASEL, OR4F6, GGACT, SLC16A14, LOXL1, ANTKMT, PCNX1, EP400, EPHA5, NPAP1, INPPL1, AADAC, PRDX6, MGLL, CTSG, SUCO, LRRC4C, NLRP12, OR51G2, ELN, GABRD, VSTM2B, TMEM178A, RGSL1, RUBCN, TNK2, CDHR3, OR8J3, TTLL6, HMG20B, KIAA1217, LEMD3, ULBP1, ZNF578, ZNF600, DCLK2, MMP21, MRGPRG, AXIN1, USP32, PPP1R26, ATAD3B, OR4N4, CYP3A43, TSC2, LEO1, STAT5A, WDR47, KIF3C, ARHGEF25, TRMT10C, RAET1G, KAT5, MUC19, KRT2, CEP192, USP7, GOLGA6L2, PCDH8, RRP1B, ZC3H4, ADAM10, RBPJ, CACFD1, PTMS, CAMTA1, MATCAP1, DLL1, ZNF718, HHATL, NUP205, DHODH, ACAN, UBE3B, ZNF92, PDE4DIP, ZFHX4, LAMC3, GPR132, SEZ6L2, CDAN1, CLUL1, SATB1, CALN1, SMYD1, PTK2, NPAS3, EPHA7, BIN1, DCAF12L2, FBL, ZNF414, AMN, DPYSL4, COL2A1, NPRL3, ZNF729, AVIL, SEMA4C, ALDH5A1, TXNDC2, NLRX1, ELFN1, CD276, PODXL, DDX51, HELLS, TNR, STAU2, SLC17A4, SLCO2B1, UBC, CHD9, SYNE2, SLC25A41, TLE3, HTR4, APBA3, ZBTB4, B4GALT2, NINJ2, DENND1C, SANBR, RTP1, SMARCD2, PPP1R13B, GREB1, TFR2, SMC3, PTPRN2, FBXO11, MYO16, KMT2B, MRPS12, FGF8, FAAP100, MYO1A, DIPK2B, UNC13A, FREM3, FAM43A, TLL1, DHX37, ARHGEF17, IDH2, EPHX2, AQR, ZNF860, SALL2, HCFC1, RPL4, KANSL1L, ITGA9, LIFR, VIPAS39, ADAMTS16, DHX8, PREX1, NEU4, ZNF595, PIAS3, ZNF410, PCDHA6, COPS7B, FGD6, AHDC1, SIX6, ST8SIA3, TRAPPC3L, EFNB1, SREK1, KRT12, CANT1, PGAP2, TUBB4A, GAA, ARL13B, MUC5B, NIT1, KIF26B, MUC12, RBM15, FASLG, PSG11, XPC, TPX2, PSMC4, SAGE1, FRMD8, YTHDC2, NEXMIF, PRAMEF11, FKBP9, TEDC2, RMDN2, GATA5, HPD, PHF21A, R3HDML, PCLO, ABCB7, CELF5, OPLAH, IFT140, BTD, NF1, IST1, RASGRP2, RFX7, ATP1B4, PLCD4, RFTN1, BIRC5, CD22, PAXBP1, PACSIN2, FMN1, ZNF808, MEGF10, CCSER2, TEFM, OR9A2, L3MBTL1, RCSD1, POLG, ARID3C, TGM6, RIMBP3, NUDT7, PCDHGC4, PPP1R14B, NACC2, ARF5, SOWAHA, KBTBD12, NUP214, CHD1L, TYRO3, ITIH6, ZNF273, SLC4A8, CBX6, PTDSS2, DCAF8L1, C5orf47, PCDH19, ESPN, DNMT1, CARD11, ACP1, BCL11B, HMCN2, ZNF497, CIC, RAPH1, KHK, KDM2A, PLIN4, ATP2B3, ZNF573, TAF1L, MTSS2, GPR27, ANK3, PAM16, POLA1, BGN, CRIP3, ADAMTS9, UFSP2, SPATA31G1, ZNF845, ZSCAN31, DRC11L, IGSF9B, IL5RA, MST1, PAF1, LAMA5, ZNF680, ZNF700, CYFIP1, FBXW7, ZNF28, GALNS, HECTD4, TSPYL5, NRG1, PCSK9, DOP1B, ITPRIPL1, DUSP8, CAPN15, ABCA3, NTRK1, PCNX4, GATD3, TRAF3, KRTAP5-2, NACA, ZNF91, NTSR1, ZNF761, KIF16B, HID1, SCN10A, FBLN1, CCDC32, VWA3A, MAPK8IP3, ESX1, GTSF1L, PTPRK, RAB15, HSPG2, MTMR11, CACNA1S, SPECC1, GPR143, HIVEP3, GRIN1, ZNF721, IQGAP1, ANKRD50, NHS, MTUS2, PIEZO1, MCRIP2, RAB26, SCARA5, UGT1A1, ACTR8, BAG4, CPNE6, PREX2, PDE4B, ZNF250, EEF1D, NSUN2, BLTP2, ZNF682, DNAH11, NCAPD3, WFIKKN2, PRODH2, NRXN2, TECTA, ANKRD30B, MTHFR, ZNF749, UBR5, CACNA1G, ZNF135, GUCD1, PRMT2IP, MIER2, TSPEAR, SNRNP70, SWT1, DHPS, CALCR, TLX2, C6orf118, OST4, WFDC8, SEC61A2, PNMA5, ZNF665, DOT1L, SCGB2A1, LRATD1, OR1J4, PRPSAP2, LRRC42, PRKACG, CPA5, DUOXA2, ST3GAL3, ZNF853, KCNG4, ZFP30, PLEKHA4, PINK1, ZNF117, ZNF93, SON, DNAH6, PPP2CB, PROM1, WNT5A, KRTAP7-1, PLCB1, MN1, TRIOBP, TRIM33, MX1, RAB25, TSPO2, PCDHB16, CDC42EP1, CFAP77, NT5DC3, ANKRD36, ACTL7B, IQGAP3, FNDC4, KLHL3, WDR59, FLG, SETBP1, ITCH, ZNF865, OR8H2, NIBAN2, IRF4, DYNC1I2, MKI67, ZNF57, KAT6A, GALNT8, PHOX2A, RSPH10B, ZNF99, OR52H1, PCDH9, DSG1, RPS19, ZDHHC9, CDC5L, SLC25A22, PRUNE2, LATS2, IFRD2, HTR3C, SRRM2, ZNF394, HDAC6, SLFN12, GLDN, IL27RA, MYL9, FOXA1, HERC5, ZNF474, ZNF658, PML, WNK3, ZNF32, FBXL3, SNW1, FLG2, HTR2A, FUS, EPHX1, CUL9, ANKRD36B, DSG3, CYB5D2, SH2B3, CCDC146, ANKRD33B, SCNN1B, CYBB, ARMH4, CPEB4, SLC52A3, ESRP1, CHD4, FAM47A, ZNF484, ZNF470, ADAM22, AUTS2, KLF10, OBSCN, BTG3, PRPF18, SLC13A5, KIF7, ZDHHC5, CACNA1D, DNAI3, COL6A5, HECTD1, TDG, ZNF451, ZNF586, SLC44A1, CHRNA9, C11orf24, VWA8, RAB20, PIAS4, PCDHB5, SLC6A5, SLC12A5, SHANK3, MAPKBP1, SLC6A11, MYO18B, THUMPD3, PPM1G, SDSL, PARP11, STK11IP, BAZ1B, NUFIP1, RELL1, ZNF813, ANKRD11, AFF2, PLOD3, INPP5F, MST1R, JAG2, MUC4, DZIP1L, ETFB, AP3B2, TSHZ1, BLTP3A, ZNF177, KCNH5, RAB3B, CASKIN1, ZDHHC21, NPC1L1, HSPD1, ZNF664, WARS1, PKHD1, ADGB, FOXD4L3, ADCY1, EBF4, BCORL1, LMF1, USP36, UBTF, GPR22, GCK, DPP8, TSLIG3C, PSPC1, UGT1A6, CHD8, DCAF8L2, GPATCH2L, ABR, LOXL2, BSND, GLI2, ZNF804A, NHSL1, KIF24, INSYN1, TRRAP, FOXD1, IL17RC, WNT9B, TRAPPC12, KIF2B, KCND1, TAS2R30
Column: 262_2021_3012_MOESM1_ESM.xlsx-Pt204-Gene
Caption: Supplementary file1 (XLSX 211 KB)

Genes (1469): MTCH2, COX14, OR4K14, SBSPON, TPTE2, NCOR2, KMT2D, ZNF208, SRSF9, FOXD3, ABI3BP, NUP214, ZNF91, COQ8A, SALL2, TASOR2, A2M, CDC42, SEC24B, LFNG, OR2T12, PNN, NMNAT2, TRAK1, PTPN6, SSRP1, ZNF502, SURF2, NOP58, TRIP10, CSDE1, SEMA4C, MCEE, SON, CCDC183, SNX6, MEF2A, ABCA1, LAMC2, OR13C8, ECE1, CFAP44, NEXMIF, GPATCH11, AGAP3, ZNF43, MLLT3, ZMYM2, BMS1, PPP2R3A, ATP8A2, TTN, ZNF641, ZNF708, PLOD1, TMEM232, RASGRF2, FRAS1, CTAGE1, ZNF878, CCM2L, TNRC18, TPO, TRIM48, ANO10, PPP1R3G, PEX6, CCM2, OSGIN2, CYRIA, TEAD1, KANSL1, ETV4, EFHC1, CD276, DAPK1, LAMA5, POLR1F, DNMT1, PRRT3, SIGLEC5, SLC2A6, ACSL3, VANGL1, ABCG8, PDE6A, GPNMB, JTB, ACOT13, PSD4, PRPF8, BRCA1, ACTG1, PHLPP2, SFSWAP, IL17RA, CD34, ZNF141, HGSNAT, KLF16, AAK1, THSD7A, EARS2, CNTN2, RHOT2, PRAMEF4, CA4, SCARF2, SNRPB2, SEC31B, NLGN1, CAVIN1, MRC1, TICAM1, EPN1, CHFR, ZSCAN10, SNX9, DRD1, FOXK2, SOX17, TCHH, MUC3A, ATP11C, ANKRD30B, PTPRT, AGO2, OTUD1, SEPHS2, TSGA13, NBPF3, TNS2, LIMK1, ACOX1, TBCE, PDGFC, FCGBP, SLITRK3, CCDC18, C6orf52, REC114, KPRP, NFE2L2, MED16, TP53, TBX6, EMC2, STARD9, INSL3, CEL, RNF170, KMT2A, TCF12, ZNF445, MYO15A, TMEM14A, IRAG1, KRT10, MEGF8, GOLGA6L4, NID2, CHAD, XAF1, SLC35G4, PRKAB1, IQCF2, SMIM24, BAHCC1, SP7, PNISR, TRANK1, CAPN10, CNTRL, ARHGAP32, ATP2B3, CUBN, B4GALNT1, ARRDC1, AGPAT2, UBA1, NHP2, COL20A1, SLC12A5, DGKK, CTC1, SORBS2, TNFRSF1B, ZNF845, WDR44, PCDHGA6, RBBP6, RPTN, SERPINE1, FLNB, PCSK9, ANKRD53, ZNF17, TRIM21, HECW2, H3-4, FMN2, SLX4, ZNF285, TGIF1, MUC4, USP6, GRAMD4, PCDHGB4, ESR2, SPDL1, CACNB2, CHRFAM7A, TM2D3, ABCA13, VN1R5, DHRS12, PIK3CD, ZNF700, MMAA, RHBDL1, ASH1L, TRRAP, VPS13B, IGSF10, DDX27, PCDHB15, ACADM, MRPS27, DLEC1, SKOR2, PRAM1, ALOX12, PABPC1, ASL, MPO, ZNF154, TSHR, FRY, APOB, TMEM161B, NFIA, PABPC4, AHNAK2, ASPM, SIRPB1, PEG3, BOD1L1, NPIPA5, TUFM, DIS3, GOLGA8H, KDM6B, MYO1H, TRPV3, CDKL2, CIAO3, ANKRD34C, KRTAP4-5, PDE4DIP, KRAS, TJP1, TBC1D8, NBPF1, GYS1, SLC37A4, EIF2AK3, ISM2, ANTXR2, PCDH11Y, GPR157, ANKRD12, GJB6, SPZ1, ZNF347, PCDHB11, PLAA, GSDMD, RPL10L, ANK2, CAMTA2, H3C6, ADAD2, ZNF865, HNRNPC, CD19, GRINA, PHETA1, POTEH, TCF25, FLRT2, CILK1, MUC19, PLK5, MCC, SACK1A, TMED9, PRKAG3, MRPL50, TNKS, DNAJB6, TYW1B, KDM6A, NCAPD2, GPR183, TRAPPC10, DOP1B, ATP1A3, ZNF45, ITSN2, CPAMD8, FOSL1, RBMXL2, GLI2, DMAC2L, ACOX3, DGKQ, SKI, CLSTN2, COL2A1, SETX, RAB3GAP2, ZNF320, FNBP4, C16orf86, SUPT16H, GRSF1, RANBP2, RAD54B, WDSUB1, CHRDL2, CEP85, R3HCC1L, KRT74, KRT1, LLGL2, NR1I3, DNAH17, SYT10, ZNF429, NFIC, SLC27A4, SCAF1, MUC5B, WDR90, OBP2B, DYRK1A, NECTIN3, PRSS8, PDLIM7, PIDD1, RPS2, SPAG4, TBC1D24, RAD21, CBX8, CHI3L1, ARL5A, FBXW10B, POTEE, PLEKHG5, LRRC14B, DLGAP3, CAMSAP2, SMAD3, BHLHE40, MKI67, SNRPD2, ANTKMT, DRD5, ADCY6, ESX1, GGH, FBXL3, RPS27A, ZNF799, UBTF, IFT122, ZNF784, ZNF335, FXR1, UAP1L1, MIP, KMT2C, UQCR10, IFNA7, CLDN19, TCP11, CCDC177, ITGA2B, FCN3, NLRP6, BTBD18, SLC2A3, PCDHB12, OR7E24, TTLL12, JADE2, DOK1, CR1, SUCLG1, PRAMEF1, SLC1A2, TACR3, SV2A, HNRNPL, ENTPD6, NEB, SRSF6, ARHGEF7, RAD17, DMWD, PCDHB6, SLC39A2, AMY2B, ZNF106, LRRC4C, FANCA, BCL9, EML2, GREB1L, USP17L1, BOP1, SPTY2D1, DNAH3, MMP16, RALGAPA2, FAM20A, ZBTB7A, VCF2, SNRNP48, CLCN7, TBPL2, CROCC, EHD2, CD44, HMGCL, HERC2, CDH15, CHST3, MTF1, AACS, DDX51, ANKS3, GCNA, BAIAP3, USF1, KLHL31, ZBTB20, ZNF728, FGL1, SBNO1, KRTAP5-3, PFN3, DHRS4, BCOR, MED23, EBP, ZNRF4, ZNF273, PRB1, ATOSB, RBM5, OR10H2, GPBAR1, LTBP3, GOLGA6D, EPHA4, TTI1, EGLN2, CTNND1, ERMAP, ESF1, TOPBP1, HPS3, MYO10, ZC3H11A, ZNF551, OR2AP1, NBEAL2, VCL, TMPRSS2, FGFRL1, AHI1, HS6ST1, MTUS1, ACO1, SMG6, SLC22A23, NRROS, PARD6B, ABCA7, EIF4ENIF1, TMED8, G6PD, ADAMTSL4, ARHGAP44, TUBGCP6, TUBGCP3, CYP20A1, SAFB, SPATA31C2, DTX3L, APOBEC3C, POM121, KCNA4, NAPEPLD, FAT1, SLC6A13, MTMR1, TARS3, TPSG1, MYLK2, ZNF267, SIGLEC11, AXL, DEMA1, PODXL2, KDM5A, PCDH15, FBXO32, NR3C1, ZNF189, ZCCHC7, SERPINA12, EIF3M, GPR132, CARD19, CRYAA, IFT70A, APLF, CBX4, PLVAP, ZNF397, PHRF1, EYS, SLC16A12, KAT2A, USP17L3, ABCA4, TBCEL, RNF144A, AKT2, OR4A47, RBMXL3, CHD7, THSD4, RETSAT, HSD11B2, ZNF761, PNKD, LIG3, PSMB1, SLC26A4, SLC6A16, EPHB2, ARSF, CENPE, HMCN2, ANKRD11, PLEC, MICALL1, KIF7, VAMP2, ANO8, FAM86B1, ZNF814, OLFM2, TGFBR2, MARCKS, SEC31A, LARS1, LRRC7, SLC2A1, MAP3K5, PRKD2, ZNF629, KCNH6, REV3L, MICAL2, ALMS1, NBPF15, TRIM49, MAGEC1, GNS, SYCP2, PKD1L1, CTCFL, SIPA1L2, ZNF417, STK24, NLRP9, GTF2IRD1, SPDYE1, SH3TC2, CPEB2, MUTYH, PRMT7, IK, HRNR, NDUFAF1, COL6A3, MUC7, SPATA12, POLRMT, SLC19A1, DLGAP1, KLHDC4, AGXT2, AGGF1, IQGAP1, TBL2, PBOV1, ZNF107, KLHL25, DNAJB5, APOC1, ZNF318, ZAN, RFTN1, LRRTM3, CCDC39, MAP2K7, AGAP5, ARID1B, ADGRG4, SPATA31D1, TP53RK, GRAMD1C, KTN1, TOR1A, USP17L17, CCDC28B, GLUD2, COL5A2, SECTM1, DCXR, TRIM28, CALCR, UGGT1, CA10, N4BP2L2, MAP2K4, DNAJC22, SPATA31C1, XAB2, SPCS2, TLE3, CLK2, GABRB3, IQSEC3, DCHS2, GIMAP8, PTPN11, TXLNG, SERPINA9, FERD3L, PAX5, ATL2, USP51, KHNYN, SNED1, SCNN1A, LDB3, TMEM145, RPL13A, APOA2, CEP78, GDI1, POU4F1, NOL7, CCR5, PDZD2, ZNF880, TBC1D9B, ANKRD10, RPUSD1, PHC1, SEC14L1, ESPN, FLG, SLC25A10, TSPAN17, FIBIN, TNS1, DNAJC21, RGL1, SIGLEC8, SPRED2, NTRK1, MTMR6, ALDH18A1, HK2, NF1, EXOSC9, TBR1, OR5B12, DNTTIP2, AAAS, MAP2, SPECC1L, LIAT1, TAS2R30, ANKRD36B, ZNF527, PRR23D2, MOXD1, OR6B2, ACTB, AMIGO1, AK2, ATG4D, NUTM2G, PRAMEF19, PLIN4, KMT2B, TRPM7, ADAM10, DNAJA3, EFCAB13, PRAMEF2, BCLAF3, GPRIN3, TUBB8, FEM1B, ADGRG1, RSRC1, RELCH, DNM1L, ADAMTS12, YTHDF2, CNBD1, USH1C, BTBD10, ZNF92, BLVRA, PPP1R26, LDLRAD4, EP400, UBXN8, POLR2J3, RAB11FIP2, TENM2, ARHGAP39, PCDHB2, COPG1, ATG101, GLIPR1L1, PER3, DHPS, NUMA1, NHSL2, HLX, SRGAP3, DUSP5, MYH9, CIC, ARID5B, GYG1, HELLS, SRCAP, CR2, TRIM33, GRB10, EEF2KMT, CCDC88A, VPREB1, LEAP2, ZNF304, DECR1, KHDC4, ZNF816, SYNE1, SYT16, UNC13B, CD6, ABCC3, POLR3A, MYOCD, APOC2, CELSR2, INSR, LIAS, KRTAP1-1, RB1CC1, RAD9A, HYCC2, REST, HIPK2, SMC3, PRAMEF12, SGSM2, ACOT8, DNMT3A, GPR22, NKX6-1, PSMD2, RUNX2, SF3B4, CLUH, PI4KB, C8orf82, NF2, OPLAH, RNASE9, ZNF14, PYGL, TAFA5, IPO5, GPX4, RNF40, MYORG, ERO1B, SCAMP4, KRTAP5-10, RBPJL, RIOK2, NOS1AP, SCAPER, LINGO3, DBH, IQGAP3, TRERF1, HKDC1, TELO2, CYP4F8, ANKRD30A, MEIS1, RBMX, DCLRE1A, DCLK3, PRSS33, RASA3, NPR1, IL37, TAS2R43, DDX3X, PFDN5, BZW2, TLR10, NIPAL4, ZNF735, DDX11, CDK16, KMT5A, TRAF7, SASH1, IQGAP2, SPTBN1, DYNC1H1, SPIRE2, HMGCS2, ART4, CHD2, CPTP, SEZ6L2, ZNF366, TAAR6, APBB1, NRF1, MACF1, PGR, LPA, ENO3, PLCXD2, DNAJC2, WNT16, ATG2A, POTEJ, NIPBL, GBA1, WASHC4, NOL8, PIM2, SCGB1A1, PCDHB9, IGFN1, HCAR3, MSTO1, BCL11A, KMT5C, NRIP3, ZNF44, NRK, DOLPP1, TMCO1, NUMB, GNPTAB, NCF1, EXPH5, KIAA1143, CLCN4, ATP8B3, ANP32B, UTP23, NCOA1, GALNT5, STXBP5, ZNF236, SPATA6, SLCO3A1, RALGDS, TMEM94, DNAJB4, HMCN1, WDR19, MUC12, NOMO1, ZNF783, MST1, TSFM, BIRC6, PIBF1, ATRX, CCNL1, SF3B1, EPG5, SIAH3, OR7D4, TCF4, PRSS3, OPTC, WASHC1, DHRS13, FBXO43, USP17L4, HSPB1, TUT7, P2RX6, SORBS1, RP1L1, ZC3H4, GRIN2D, DMXL1, TRPM2, CALHM3, ZNF239, TM4SF19, ENAH, ABCC6, ANKRD40, SOS1, SMG1, CPSF2, TACC3, SEC63, MYO3B, SLC36A1, SDHA, CDC42EP1, SERPINF2, COPS7A, RRP7A, FLNA, OBSCN, RBBP8NL, LTBP1, METTL14, FLG2, RHOBTB1, CASR, DEFB126, MAML2, CEP135, COG4, NPLOC4, NPNT, B3GNT4, ZNF587, GRK5, CFAP99, CILP2, EIF3A, ALG10, CASS4, MYOT, PRG4, PANX2, CSPG4, NELFB, EHHADH, OBSL1, USP4, MDN1, BLTP2, KATNB1, RBMXL1, LINGO2, SELENOO, RSL1D1, ZNF680, NEDD4, ING1, FAM120B, DDX31, ROR1, MAP7D3, APOBEC3F, GOPC, KRTAP1-3, LAMA1, OR5H6, VPS51, ZNF90, EME2, MUC17, MN1, ZNF582, SEC23B, TMEM150B, SHANK3, PRSS16, MYO1E, ZNF776, SALL4, ANLN, ZNF93, PABPC3, ZNF678, CDHR1, LRP1, KIF11, CCN4, PARD6G, OR8S1, CREB3L2, RNASE11, ZNF345, ABCG5, C1QTNF9B, KLF5, PPOX, PCDHB4, LRRC37A3, OTOF, DIAPH1, TTC28, GLIS3, IRF2BP2, BNIP3, LMF1, ELMOD2, DPP3, MTMR7, POLR3C, NME9, SEMA3E, FBXW4, IQCE, PABPN1L, BPTF, ACVRL1, RAI1, AP5S1, HDAC10, TCERG1, CUX1, SHANK2, ZNF219, RAB11FIP5, ANK3, NPAS2, TRABD, DEAF1, VWDE, SPAG9, HSPG2, ADORA2A, A1BG, RBM39, CPNE8, RHPN2, MAP1B, NCF2, AP2S1, ZDHHC19, HELZ2, GRIN3B, AVL9, TDRD5, DHTKD1, SLC26A7, BCKDK, NDUFA2, TTBK1, SH2B1, OSBPL8, AP1AR, SLC6A8, FBLN7, DHX34, CACNA1G, AHRR, APAF1, KDM5C, ATP13A1, ZNF195, PARVA, HDGFL2, PIEZO2, MPDZ, KATNAL2, PLOD3, KRTAP5-2, RELL1, WDPCP, IGF1R, CHRD, SGCE, RNF139, SORT1, SIK1, TIGD5, CLTCL1, POTEA, SLC4A2, SAMHD1, RPRD1A, GORAB, HOXA4, TAS2R19, HCFC1, FAM47C, NPPA, FRG1, PVR, COMMD9, ZNF260, FCGR3A, DOCK8, DYNLT3, ERCC1, ADPGK, CCDC82, DDIAS, MEX3D, DSPP, MAGEA3, OR9G4, ZNF534, SLC35G3, CAPN14, ACIN1, EFCAB5, FEM1C, ZMYND11, ATP13A3, GCK, BMPR1A, ZC3H13, PTK6, EXD3, PBX1, NOD2, YLPM1, NBPF11, ADAR, KPNA2, TTLL4, CLSPN, TRUB2, MCM3AP, ZNF608, ANKRD17, TIMD4, ASB13, PDXDC1, THBS2, PRDM2, MAP3K4, PANK1, QRICH2, PPIP5K2, RAB3A, DRD4, SLC7A5, FER1L5, SHROOM2, OTOP1, RFC2, THSD1, INPPL1, ZNF28, FANK1, UQCRC1, ZNF257, CTNND2, IRS2, SBNO2, DCX, ZNF430, MAPK8IP3, SLC19A3, CDKAL1, MYO7B, ZMYM5, TARS2, MAN2B2, ATXN1, FOXD4, CHADL, STIM1, ACAN, TIPARP, PCF11, DHX40, REPS1, HSP90AA1, OR11H1, LRCH3, ZCCHC14, TUBGCP5, PPFIA1, STUB1, PSG4, ATRAID, TBC1D17, PSAT1, ZNF254, OR2T4, HJURP, BRD9, PTGDR, ZNF736, USP5, CEP192, PPM1E, STX6, EXOC3, OTOP2, PLBD1, ADCY3, ALK, RPS26, DCST1, TEKT2, UNC45A, GCDH, CEP76, HRH4, CBX1, VKORC1, CABP4, S1PR2, CROT, ADAM12, BRAT1, LAMB3, VEGFB, PTCH2, SH3BP4, SEMA6B, SGSH, LZTS2, STRADB, ABCD4, WDR76, MUC16, CACNA1H, KRTAP5-5, DNAAF5, DDI2, TCOF1, ZNF627, SYNE2, MYOZ1, ACTR3C, LRTM3, CACNA1A, FBXW7, NPR3, PRR12, CLCN6, USP26, ZNF134, HSD3B2, CAAP1, ZKSCAN8, CDKN2A, SCN9A, LDLRAP1, UBE2S, SDHC, SNX19, DNAJC28, CYP1B1, ABCA3, SLC6A6, PGBD4, ITGA9, ARMCX4, APEX1, SMS, GARIN3, GORASP1, PCDHB7, AGAP6, CDX1, ABCD1, RAP1A, SYT15, PDHA1, STEAP4, INTS5, FADS6, ILF3, USP36, SPDYE4, TFR2, HJV, FAM90A1, RGPD3, CA8, CHRNA4, RUNX1, ADAM23, TCF3, EXOC3L4, IGSF3, PC, STAM, SQLE, TRIM64C, FMN1, PRPF4, ARID1A, PPP1R13L, USP17L7, HDLBP, SPRY4, USP17L8, DNAI2, EML3, LRRC41, KIF17, ZNF479, CFAP43, ZNF423, P2RY2, GTPBP10, TNNI2, RNF152, ZNF790, ZNF493, MEN1, PIH1D1, SLC35G5, IGF1, THBS4, KCNMA1, BBS2, SH2D3A, MUC6, ATP10A, ZNF225, LRRIQ3, GXYLT1, ZNF765, CLIP2, PLK2, MLH3, DNAH1, ZNFX1, DNAH10, AVIL, LCK, ZFP36L2, ASPN, IFT88, RFX8, SAMD9, PRB3, NHSL1, PTPRD, GCAT, TNFRSF10A, TAC3, CD40, ZNF860, NFX1, FOXRED2, MTCL1, OGFOD3, MLC1, ACO2, ZFYVE26, SETD2, TAS2R31, CLPTM1L, ADAM18, ANKRD31, PPP2CB, SMAD4, MYO1C, SLC25A29, GAK, CUL7, ELN, MIDN, PRODH2, EPHA2, POR, BRCA2, ZFHX3, KCNQ3, SLC25A35, LRP6, VASN, ATP8B4, FAM149A, NOTCH1, H1-4, UNC119B, PAX8, ANXA7, POC1A, POLE, THADA, FSCN1, ADAMTS17, IRF6, ATP6V1B1, PDE8B, NOP14, CIRBP, GCN1, MPHOSPH8, EPS15L1, TALDO1, NPIPA1, PWP2, STRAP, TNFRSF25, PAPPA2, NKD2, EIF4G1, TSR1, ERBB4, HSPA5, AQP7, ARHGEF40, EPO, CCDC144A, MC1R, DMKN, MCM10, TRAK2, PRR21, WAPL, SPDYE3, PSMB6, SLC25A5, PLXND1, PCDHA9, TAOK2, PROM2, CASP3, COL9A1, PLEKHG1, USP15, USP17L2, ZFC3H1, EIF3C, RPS6KB2, CACNA1E, AUTS2, TRIOBP, RFWD3, TMEM62, PRKDC
Column: 262_2021_3012_MOESM1_ESM.xlsx-Other_patients-Gene
Caption: Supplementary file1 (XLSX 211 KB)

Paper: PMC8783870
